Gene lists read by software from the paper's tables and supplementary files (Rummagene). Names were converted to human gene symbols, whatever the organism studied; row order is not kept.

Genes (124): ACTRT3, AGT, AR, ARG1, ARHGAP42, ASTE1, ATOH8, ATP6V0A4, BANF1, C16orf78, CALML5, CCDC88A, CCNO, CDC25B, CDC5L, CENPE, CFAP99, CKAP4, CNBD2, COG7, COX8A, CYGB, DCD, DNAH2, DNAJB6, DOCK4, DSP, ECHDC1, ERICH2, FABP5, FLG2, FPGS, FRMD5, FYCO1, GAS7, GLDN, GOLGA5, GRIA4, H1-10, H4C1, HECTD1, HNRNPH3, HNRNPK, HRNR, HS3ST4, HYDIN, IDH1, IRX4, JUP, KIF14, KLHL42, KPRP, KRT1, KRT10, KRT14, KRT2, KRT5, KRT78, KRT9, LCP1, LYPLA1, MAD1L1, MAP3K1, MLF2, MOK, MRPL58, MXRA5, NCKAP1, NDUFAF1, NEB, NFIL3, NKTR, NONO, NRXN1, NSA2, PARP10, PCLO, PCNA, PFN1, PHETA1, PLIN4, POLD1, PPIA, PPIP5K2, PRR5L, PSMA1, RBP3, RPL11, RPL14, RPL18, RPL18A, RPL23A, RPL27, RPL27A, RPL29, RPL34, RPL35, RPL36, RPL6, RPL7A, RPL7L1, RPS14, RPS16, RPS18, RPS23, RPS24, RPS25, RPS6, RPS8, SRSF8, STING1, SUMO1, TGM3, TIAM1, TRAK1, TRMT61A, TXNL4A, UCHL1, VPS8, WDR33, YTHDC2, YWHAE, YWHAZ, ZBTB38
Column: elife-78513-fig3-data1.xlsx-in_sol_JJ_21C_10-01_XE395-Gene_names

Genes (578): AAMP, ACIN1, ACP1, ACTB, ACTG1, ACTN1, ACTN4, ACTR1A, ACTR1B, ACTR3, AIFM1, AKAP12, AKAP8L, ALDH18A1, ALDH7A1, ANAPC7, ANKRD52, ANO2, AP3D1, AP3S1, APEH, APP, APRT, ASPH, ASPSCR1, BABAM1, BCAS2, BCCIP, BLOC1S2, BOP1, BSDC1, BTF3L4, C1QBP, CAD, CADPS2, CALR, CALU, CAND1, CANX, CAPN2, CAPRIN1, CAPZB, CARMIL1, CBR1, CBX3, CBX5, CCAR1, CCAR2, CCDC178, CCT2, CCT3, CCT4, CCT5, CCT6A, CCT7, CCT8, CD2BP2, CD44, CDC123, CDC16, CDC23, CDC37, CDC5L, CERT1, CFL1, CHCHD4, CHD4, CKB, CLIC1, CLNS1A, CLTC, CLU, CLUH, COPA, COPB1, COPB2, COPE, COPS2, COPS4, COPS6, COPS8, COPS9, COX8A, CPSF1, CRTAP, CSDE1, CSE1L, CSNK2A2, CTDP1, CTNNB1, CTPS1, CTR9, DAG1, DBN1, DBNL, DBP, DCAF8, DCTN1, DCTN2, DCTN3, DDB1, DDX17, DDX39A, DDX39B, DDX5, DEK, DES, DHPS, DHX9, DICER1, DNAAF5, DNAJA1, DNAJB1, DNAJB11, DNM2, DPF2, DR1, DRG2, DYNC1I2, EEF1B2, EEF1D, EEF1G, EEF2, EFTUD2, EIF2AK2, EIF2B4, EIF2S1, EIF2S2, EIF3A, EIF3B, EIF3D, EIF3E, EIF3F, EIF3G, EIF3H, EIF3I, EIF3J, EIF3K, EIF3L, EIF3M, EIF4A3, EIF4E, EIF4G1, EIF4G2, EIF5, EIF5B, ELAVL1, ELOC, EML4, EPB41L2, EPB41L3, EPRS1, EPS15, ERH, ESD, ETFA, ETFB, FAF1, FAM169A, FARSA, FARSB, FASN, FDXR, FECH, FEN1, FKBP15, FKBP4, FKBP8, FLII, FLNA, FLNC, FUBP3, G3BP1, G3BP2, GALK1, GANAB, GAPDH, GAPVD1, GART, GATAD2B, GCN1, GET3, GLMN, GNB1, GNB2, GOLGA2, GOLM1, GOSR1, GPHN, GPS1, GTF2I, GTF3C5, H4C1, HADHB, HAT1, HDGF, HECTD1, HEXIM1, HMGCS1, HMGN5, HNRNPA0, HNRNPA3, HNRNPAB, HNRNPC, HNRNPD, HNRNPDL, HNRNPF, HNRNPH1, HNRNPK, HNRNPL, HNRNPM, HNRNPU, HSD17B4, HSP90AA1, HSP90AB1, HSP90B1, HSPA5, HSPA8, HSPA9, HSPD1, HUWE1, IDH3A, IGF2BP1, IGF2BP3, IMPDH2, IPO4, IPO5, IPO7, IQGAP1, IRAK1, IRS4, ISY1, IWS1, JRK, KATNAL2, KHSRP, KIF21A, KIF5B, KIFBP, KPNA2, KPNB1, LAMC1, LARP4B, LARS1, LEO1, LGALS3BP, LIG1, LMNB1, LONP1, LRPPRC, LRRC47, LRRFIP1, LTBP1, MAP1B, MAP2K2, MAPRE1, MARCKS, MATR3, MAZ, MCM2, MCM3, MCM4, MCM5, MCM6, MCM7, MDC1, MFAP2, MGARP, MIA3, MIF, MRPL17, MRPL44, MSH6, MTA1, MTA2, MTHFD1, MTHFD2, MXRA7, NAA15, NACA, NAP1L1, NAP1L4, NARS1, NASP, NCAM1, NCAPD2, NCAPH, NEFL, NEK9, NIBAN1, NID1, NID2, NONO, NPM1, NPM3, NRDC, NSFL1C, NSUN2, NT5C2, NTPCR, NUCLEOLIN, OAT, OGA, OGFR, P4HA1, P4HB, PA2G4, PABPN1, PACSIN2, PAFAH1B3, PAICS, PARP1, PCBP1, PCBP2, PCNA, PDCD2L, PDCD4, PDHA1, PDIA4, PDIA6, PEG10, PES1, PEX19, PFDN2, PFKL, PFKP, PGD, PGK1, PGRMC1, PHF5A, PHGDH, PHPT1, PIN1, PKM, PMPCA, PNMA2, PNN, PODXL2, POLE3, POLR1A, POLR2A, POLR2B, POLR2C, POLR2E, POLR2H, POLR3E, PPA1, PPIA, PPM1E, PPM1G, PPP4C, PPP4R2, PPP4R3A, PPP6R1, PPP6R3, PRDX1, PRDX4, PRKCSH, PRKDC, PRMT5, PRPF38B, PRPF6, PRPF8, PSMA1, PSMA2, PSMA4, PSMA5, PSMA6, PSMB1, PSMB2, PSMB4, PSMB6, PSMB7, PSMC1, PSMC2, PSMC3, PSMC5, PSMC6, PSMD1, PSMD11, PSMD13, PSMD2, PSMD3, PSMD4, PSMD6, PSMD7, PSME3, PTGES3, PTMA, PTMS, PURA, PURB, PUS7, RACK1, RAD21, RAN, RANBP1, RANGAP1, RBBP4, RBBP7, RCC1, RCN1, RCN2, RILPL1, RNF126, RNH1, RO60, RPL10A, RPL11, RPL12, RPL13, RPL13A, RPL18, RPL18A, RPL23, RPL24, RPL27A, RPL29, RPL35A, RPL36, RPL37A, RPL38, RPL4, RPL5, RPL7, RPL9, RPLP1, RPLP2, RPS11, RPS12, RPS13, RPS14, RPS15A, RPS16, RPS17, RPS2, RPS20, RPS23, RPS25, RPS27, RPS27L, RPS29, RPS3, RPS3A, RPS4X, RPS5, RPS6, RPS7, RPS8, RPSA, RTCB, RTN4, RUVBL1, RUVBL2, RWDD1, SAP30BP, SART3, SCRN1, SDF4, SDHA, SF3A1, SF3A2, SF3B1, SF3B2, SF3B3, SF3B5, SFPQ, SIRT1, SKA1, SKP1, SLC25A5, SLC4A1AP, SLK, SLTM, SMARCB1, SMARCC1, SMARCC2, SMARCE1, SMC1A, SMC2, SMC3, SMC4, SNAPIN, SND1, SNRNP200, SNRPB2, SNRPC, SNU13, SNX2, SOWAHB, SPAG9, SPTAN1, SPTBN1, SQSTM1, SRP14, SRPK1, SRRT, SSBP1, SSH1, STIP1, STRN, STRN3, STRN4, SUMO1, SUPT5H, SUPT6H, SYAP1, TAGLN2, TARDBP, TBC1D15, TBCB, TCP1, TECR, THBS4, TIA1, TIMELESS, TIMM50, TNC, TOMM22, TOMM34, TP53BP1, TP53RK, TPM3, TPM4, TPP1, TPR, TRAP1, TRAPPC12, TRIM28, TRIP13, TRMT61A, TTLL12, TUBA1B, TUBA1C, TUBA4A, TUBB, TUBB4A, TUBB4B, TUBB8, TUFM, TXN, UBA1, UBA2, UBE2M, UBE2O, UBXN1, UCHL1, UHRF1, UPF1, USO1, USP10, USP11, USP15, USP47, VARS1, VCP, VIM, VPS53, VTA1, WDHD1, WDR43, WDR77, WRAP53, WRNIP1, XRCC1, XRCC5, XRCC6, YARS1, YBX1, YBX3, YWHAB, YWHAE, YWHAG, YWHAH, YWHAQ, YWHAZ, ZNF428, ZNRD2
Column: elife-78513-fig3-data1.xlsx-in-sol_ABV9317-Unnamed_2

Paper: PMC9313527 (part 3 of 3)
